Paper: PMC11825701
Gene lists read by software from the paper's tables and supplementary files (Rummagene). Names were converted to human gene symbols, whatever the organism studied; row order is not kept.

Column: 41392_2025_2150_MOESM1_ESM.docx-3-ACIN1
Genes (93): BUD13, YJU2B, CIRBP, THRAP3, HNRNPCL3, IK, EFTUD2, DHX16, DDX17, CWC25, KIN, WDR77, FRA10AC1, PRMT5, NSRP1, PABPC1, DNAJC6, HSPA8, ARGLU1, CWC27, HNRNPAB, CWC15, CDK10, SRSF10, EIF4A3, HSPA1A, MATR3, AGGF1, YBX3, HNRNPR, HTATSF1, DNAJC8, RACK1, DHX8, AQR, CCAR2, C9orf78, DHX38, TOE1, DDX23, NRIP2, FAM32A, DHX9, FAM50A, BUB3, CDK11A, ALYREF, CHERP, TTC14, PPP1CA, DDX41, BUD31, CWC22, ISY1, PPIL4, ZCCHC10, BCAS2, ESS2, PPP1R8, CDC40, CCDC12, SAP30BP, JUP, GPATCH1, DDX5, DHX35, CTNNBL1, CRNKL1, LUC7L, CCAR1, RBBP6, HNRNPCL2, DDX39B, CELF1, DHX15, GPKOW, HNRNPCL1, FRG1, HSPB1, SMN1, DDX46, PAXBP1, CDC5L, LSM2, DDX3X, FAM50B, CD2BP2, CLNS1A, HNRNPUL1, BAG2, CACTIN, HNRNPCL4, STEEP1

Column: 41392_2025_2150_MOESM1_ESM.docx-3-LSM3
Genes (93): RBM25, HNRNPUL1, PPIL1, BAG2, LSM4, PRPF6, RBM42, RBMX2, PRPF18, JUP, AGGF1, PUF60, MATR3, PPIG, ZCCHC10, PRCC, LUC7L, PAXBP1, PRMT5, SF3A1, PRPF19, DDX17, TTC14, LSM8, PRPF31, PRPF8, PRPF39, PRPF38A, RBM5, PRKRIP1, CLNS1A, NKAP, PRPF3, PRPF4, RACK1, HNRNPAB, PABPC1, PPIL3, CELF1, PPWD1, STEEP1, MAGOHB, SAP30BP, PLRG1, MTREX, RBM22, HNRNPCL4, HNRNPCL3, PPIE, NOSIP, YJU2B, LUC7L3, SRSF10, LSM7, DNAJC6, PHF5A, SMN1, NSRP1, CIRBP, SF1, RNF113A, HNRNPCL1, RBM10, SF3A2, HNRNPR, PRP4K, PPIH, RBM8A, MAGOH, THRAP3, YBX3, PPIL4, TOE1, SART1, HSPA1A, DDX3X, SDE2, PPP1CA, PPP1R8, RBBP6, RBM17, ARGLU1, WDR77, MFAP1, LSM6, PQBP1, NRIP2, PPIL2, CCAR2, LSM5, CDK10, HNRNPCL2, DHX9

Column: 41392_2025_2150_MOESM1_ESM.docx-3-LSM3_1
Genes (51): PPIL3, LSM8, PPWD1, MAGOH, PRPF18, RBM22, RBM5, PRPF3, NOSIP, RBM10, PUF60, SDE2, RNF113A, SART1, PRPF39, HNRNPLL, PPIE, PLRG1, SF3A2, RBMX2, PRPF19, LSM4, SF1, PRPF31, MFAP1, RBM17, PPIH, PPIL2, LSM5, RBM8A, NKAP, LUC7L3, PRP4K, PRPF38A, RBM42, SF3A1, RBM25, PPIL1, PRPF6, PRKRIP1, PPIG, MTREX, PHF5A, PRPF4, MAGOHB, PRCC, LSM7, PRPF8, PQBP1, HNRNPDL, LSM6

Column: 41392_2025_2150_MOESM1_ESM.docx-3-SF3A3
Genes (51): SNRNP40, SNRNP27, SF3B5, SNRPA1, SNRPD2, TCERG1, XAB2, SLU7, SF3B1, U2SURP, SNRNP70, SNRPF, SMNDC1, THOC2, TXNL4A, UBL5, TRIR, SF3B4, SNRPD3, HNRNPDL, USP39, SRPK2, STEEP1, THOC3, SNRPB, SRPK1, WDR83, U2AF1, SNRPB2, SNRPE, SNRPC, SF3B6, SF3B2, SUGP1, SNRPA, SYF2, HNRNPLL, SRRM1, U2AF2, SNRNP200, WBP4, SNW1, THOC1, SNU13, SRRM2, SNIP1, WBP11, SMU1, SNRPD1, SNRPG, SF3B3

Column: 41392_2025_2150_MOESM1_ESM.docx-3-SF3A3_1
Genes (51): TRIR, SYF2, SNW1, SNRPB, SF3B2, TCERG1, SNRNP27, SUGP1, SMU1, TXNL4A, U2AF1, SNRPD2, THOC3, SNRPE, THOC1, UBL5, WBP11, SNRNP40, WDR83, SF3B3, SNRPA1, SMNDC1, SF3B5, U2SURP, XAB2, HNRNPUL2, SNRPD1, THOC2, SRPK1, SRPK2, U2AF2, HNRNPA1L2, SNRPA, SNRNP200, SNRPG, SF3B6, SNRPD3, SNRPC, STEEP1, WBP4, SNU13, SF3B4, SNRPF, SNRPB2, SRRM2, SLU7, SNIP1, SNRNP70, USP39, SF3B1, SRRM1

Column: 41392_2025_2150_MOESM1_ESM.docx-3-YJU2
Genes (50): HNRNPLL, ZNF830, PTBP1, KHDRBS2, HNRNPD, ELAVL2, HNRNPDL, KHSRP, PCBP2, KHDRBS1, NOVA2, RBFOX1, HNRNPA3, HNRNPK, HNRNPUL2, HNRNPA2B1, ELAVL3, DAZAP1, CELF2, ZMAT2, NOVA1, ESRP2, HNRNPA1, HNRNPH2, RBM4, HNRNPU, HNRNPM, SFPQ, CELF1, SRSF11, QKI, HNRNPA0, PCBP1, SRSF1, KHDRBS3, HNRNPC, RBMX, PTBP2, HNRNPF, RBFOX2, HNRNPH1, HNRNPL, FMR1, HNRNPH3, HNRNPA1L2, ELAVL4, ELAVL1, ESRP1, MBNL1, FUS

Column: 41392_2025_2150_MOESM1_ESM.docx-3-SFRS13A
Genes (47): RPL36A-HNRNPH2, THOC5, PRPF40A, TRA2B, SRSF4, ILF3, SRRT, SNU13, SRSF5, TFIP11, NCBP1, HNRNPA1L3, SRSF9, NAA38, SRSF3, SRSF1, SRSF2, RALY, SRSF7, CFAP20, TIA1, SAP18, RBM39, RNPS1, ALYREF, TIAL1, ZRANB2, SRSF12, THOC7, YBX1, PNN, DDX42, SRSF8, DHX57, TARDBP, RBM23, ZC3H18, NCBP3, TRA2A, SRSF6, SEC31B, SRSF11, NCBP2, ZNF207, SYNCRIP, RBM7, ILF2
